Paper: PMC8224747
Source: Rummagene, which extracts columns of genes from supplementary tables. Genes are given as human symbols even where the study used another organism, and not in the table's order.

Column: healthcare-09-00618.nxml--Gene_Symbol
Caption: the top 10 hub genes based on their degree values (see Figure 6 and **Table 3**)  Top 10 hub genes with higher degree of connectivityTNFDUSP1ATF3CXCR4NR4A1BHLHE40CDKN1BSOCS3TNFAIP3MCL1
Genes (10): BHLHE40, SOCS3, ATF3, CDKN1B, CXCR4, MCL1, NR4A1, TNF, TNFAIP3, DUSP1
